Gene lists read by software from the paper's tables and supplementary files (Rummagene). Names were converted to human gene symbols, whatever the organism studied; row order is not kept.

Genes (550): DDX42 GPRC5A FOXG1 NR2F2 COL6A2 TAFA5 SOX4 ARMC5 ZNF668 MPRIP MYO18A SAFB MMP10 HNRNPAB IFFO1 TNIP1 TBC1D14 MCFD2 ATP6V1H KANSL1 TSPYL2 AGO1 ZNF703 MMS19 PRRX2 SEC13 PES1 POMZP3 LY6K SHROOM2 FNBP1 GADD45B DPY19L3 DIP2A HOXA5 SERINC2 RIBC2 EIF4G2 FAM219A GCH1 GUCD1 KIF20A MAP4K4 UBC TCAF1 HDLBP AKT1S1 SLC25A6 SBK1 GAK SORCS1 FLNB EPB41L2 ABCA7 MON2 NFE2L1 TBC1D9B CCDC136 RIPOR1 RPS2 FBRS TRRAP INTS11 ID4 LINGO1 MARS1 TINF2 BRCA1 FN1 DDX3X DAG1 PHLPP2 USP25 ARHGEF35 ADGRB3 MEGF8 NUP98 DONSON XRCC6 MIB2 RPS7 GCLC ORC4 SH3BP4 MCM3 IRX2 MCM4 GPHN MAP7 PTMA RANBP10 CEP131 RNF215 MAP3K3 PLEKHH3 RNASEK GAPDH INHBA ZNF281 MAPKAP1 DCUN1D5 HAPSTR1 CS C7orf25 NUPR1 NAP1L1 PGM3 ZNF644 AHCTF1 KPNB1 CAMTA2 RABL6 GRIPAP1 IRF3 ALDH16A1 PPARD KCNQ5 CHMP2A HOXB6 CEP170B RPS18 SYVN1 BRME1 GNA12 AKAP12 SDC1 ZDHHC16 CYBC1 IER3 FBXO38 CCNL2 DDIT3 EIF5A ITGA9 BECN1 RNF187 CAST TBX1 CHD3 CPT1B TENM1 TRMT2A RPS6KA4 PTMS DOC2B ITM2C ANLN ZNF112 TRAPPC12 ABTB1 MN1 PSMC5 MAP3K6 NOP2 NKIRAS2 SEPTIN2 SUPT7L DIDO1 SLC16A2 FBLIM1 CTNND1 HSPA1A MED27 CDK5RAP2 PSMD2 STXBP5 TNRC18 AP3D1 PIK3R2 SLITRK3 VARS2 CDK4 ADAR ACHE KLC3 DEPP1 ZNF721 RFNG PCCA PRAME AHCYL2 TSPAN4 ASNS FAM50B BASP1 PLAGL1 RPUSD1 USP31 POGZ SPHK2 FOXC1 FGFRL1 FAM20C DBN1 LARP7 KPNA5 PRKX EML4 CLGN TBX2 GPR50 HOXD10 FLCN CAMKK2 CHD1L SH2B1 PSG9 CDKN1A SNX14 SPATA20 FANCI TSC1 INTS7 ZNF107 EEF1D PRKD2 DLG4 LUC7L SIN3A MARK4 NRBP1 RPS8 MESP1 PRAG1 GFRA1 NRIP1 CBX8 NDEL1 PRR12 TCOF1 EPS8L1 HOXB3 JAG2 GOLGB1 ATRX GPS2 DSP EPHB6 WRNIP1 MYH14 RBBP8 GIPC1 ZNF711 RC3H2 RAPGEF3 DNAJB1 PCDH10 CCDC88A PUM2 BTBD7 PANX2 DEDD2 PPP1R12B EMX2 SMARCA4 HEXIM1 KIAA1191 TRPS1 SAMD4B MAFB BTN2A2 MID1IP1 VWA1 CNTRL FAM222B PAICS PBRM1 GFI1 ZHX1 RABEP1 NCOA3 DPP3 CRAMP1 CDH24 WHAMM SEC23A STRADB MARK1 MAN2A2 BACC1 TYK2 HAUS3 TRIOBP UBA52 ABHD17C AGAP3 PRKCZ SPTB TBC1D24 HIPK1 WIPI2 KIAA1217 COBL MEX3D TBC1D17 RELB OTUD5 PFKFB3 SOX11 DMPK SOX13 MARF1 MDGA1 RANBP3 PCDH9 TP53BP1 TUBB4A PAXIP1 TPBG ATXN2L IFNGR1 EPB41 DLX2 EDIL3 RIPK1 MSL1 RAB11FIP3 MAP1A IGFBP4 LIMK2 EI24 PLIN3 MKNK2 USP3 FIGNL1 RPS6KB1 ACIN1 BICRA NDE1 RNFT2 KIF26A MRTFA BAZ1A GNAS TTLL4 RBBP6 RPL28 EIF4A1 NEO1 DNAJC4 EYA2 PLEC NLGN2 TLE3 HECTD2 HOXA6 LRRC37A3 AFF3 USP11 NFKBIL1 UBFD1 DCUN1D4 RABGGTA CD101 NDRG4 HSPA2 AP2B1 RAB43 NR1H2 LYAR GLYR1 RPS3A EIF4A3 ARHGAP17 SMARCA2 MAPK7 RFC2 ZNF254 NFATC1 ZNF480 NUP50 KLF2 GOLM2 CSNK1E UNC5B CABIN1 UNCX HOOK2 WDR20 SETD4 BROX MATR3 AKAP13 PLEKHA1 ERBIN IRF2BPL RABEP2 TFAP2A NONO DNM2 UBALD1 SMARCD1 UCHL1 POU3F3 PHF6 ZMYM1 ADGRL2 MTRF1L EYA3 SLC26A6 IGF2BP3 ZFP36 ODF2 BANP TNPO3 TTPAL THOC2 GTPBP2 MAP2K7 POLR2B SDHA MAN2C1 REV1 PDGFA GP1BB SYNE1 OTUD1 ZC3H14 KLF11 TMEM230 GNL3 SMAD5 SEC31A MIER1 AIF1L PHF23 NRM HAND2 BRPF1 FLNC ENTR1 FOXQ1 OBSCN ZNF205 SOCS1 CENPM TSC2 FDXR PLAUR PEG10 PHF10 ZNF74 SMARCB1 WWC2 DYRK1B ACADVL HDAC7 NF2 UROS TMEM101 SRRM2 BAHCC1 STAU1 SENP3 ZFP64 GMEB2 NSD3 NSMF CCDC106 MYO9B LEF1 TFIP11 ARAP3 FAM13B ZNF804A NTN3 JUP LARP4 PML NELFE AFDN PPP1R26 GOLGA4 LATS1 BRD8 ZNF43 AKT2 UBTF USP48 MYO5A AKAP8L PDXK PLXNB2 REV3L REPIN1 RNF208 SPINT1 ACTG1 EZH2 BCOR ZBTB34 HERC2 SLC38A12 IRX4 DACH1 ASXL1 COPB1 ELAC2 HOXB4 KIF23 CD2BP2 IRAK1 IGF2 MAPT CLIP2 PISD GRB10 MYL6 LRATD1 ZFAND5 SOCS7 MYO19 TMEM63B PNPLA6 NIN PPRC1 BCL2L11 BRPF3 TNPO1 RECQL DSTYK POLR3E DCAF5 ITPK1 COL18A1 YTHDF2 PPIG PNKP TMEM259 MCM7 MMP15 SEPTIN8 EIF4G1 SIRAL2 HNRNPC DOC2A PABPC1 TNRC6A ZNF211 GTF3C1 FLNA EVI5 HOXD11 TCP1 ANKRD50 SLC26A11 RECQL4 SUPT4H1 ZNF790 SUPT5H
Column: mmc2.xlsx-mRNA_Tx_vs_PO_DE_DOWN-Unnamed_1
Caption: Table 2Differential Expression (DE) analysis data showing the down-regulated mRNAs in HEK293 Tet-on cells expressing Txnip compared to control cells. FPKMs: Fragments Per Kilobase of transcript sequence for Millions base-pairs sequenced. q-value: adjusted p-value

Genes (550): MCM7 KIAA1217 FOXG1 TP53BP1 XRCC6 PRAG1 PSMC5 BCOR TUBB4A RPS3A BRME1 RPS8 MARF1 ZNF107 ACTG1 CBX8 MYO19 SAFB HDAC7 CAMKK2 TNRC18 ZNF480 HOOK2 SEC31A RELB USP3 USP11 BANP DYRK1B TBX1 ADGRL2 GCLC AP2B1 ZNF804A ACHE MYO18A NOP2 ZNF281 BASP1 TYK2 UBA52 STAU1 ZC3H14 ZFP36 TNPO3 GPRC5A PCDH9 GPS2 PPIG ABHD17C TSC2 GMEB2 THOC2 ALDH16A1 MATR3 CENPM GTF3C1 MAN2C1 CSNK2B TAFA5 MYO9B YTHDF2 FGFRL1 RNF187 UNC5B POGZ SRRM2 MYO5A PRRX2 POU3F3 SORCS1 TFIP11 SPATA20 MARK1 CDKN1A AP3D1 IFFO1 ZNF254 DOC2B CPT1B RFC2 TSPAN4 FAM13B GIPC1 SMARCD1 GRB10 NTN3 DIDO1 TMEM259 KIF20A HSPA1A CDK4 SHROOM2 PRKX GUCD1 PRKCZ ATRX WIPI2 KLF2 MTRF1L HOXA6 ZNF703 USP31 DNAJB1 MESP1 BECN1 RIPOR1 REPIN1 LIMK2 ACIN1 PBRM1 POLR3E IGFBP4 PLIN3 RABEP2 HERC2 WRNIP1 GOLGB1 MAPT NDEL1 AKAP13 BTN2A2 ORC4 HAND2 BAZ1A OBSCN RBBP6 CTNND1 ZBTB34 ITM2C AGO1 RPS18 TRAPPC12 GTPBP2 LATS1 TSPYL2 WHAMM CLIP2 SOCS7 DLX2 ZNF790 PCCA AHCYL2 SLC16A2 USP25 ASNS JUP MAFB ANKRD50 NR2F2 IGF2 MCM4 TTPAL BROX NR1H2 STRADB ZHX1 CAST HAPSTR1 CEP131 PRKD2 TPBG TMEM63B ZFAND5 CLGN LARP4 MMP15 MON2 DONSON HOXB3 HOXB4 EI24 SERINC2 UCHL1 TFAP2A TRIOBP CTAGE4 ABCA7 REV3L ZNF74 UROS TBC1D14 KLC3 SEPTIN8 TBC1D24 HNRNPAB OTUD1 PLAGL1 CCDC106 DPY19L3 PHF10 ID4 FANCI EDIL3 PUM2 DAG1 TNRC6A SMARCB1 PDXK ZNF211 FLNA ADAR EYA3 SMAD5 FLCN GOLM2 GLYR1 PLEKHA1 NIN HOXD11 PTMS NFATC1 MARK4 IRF3 PEG10 MAPKAP1 OTUD5 HAUS3 SOX13 GNAS SUPT5H MN1 TLE3 BACC1 IFNGR1 RECQL HOXB6 INTS7 DEDD2 HNRNPC VWA1 SETD4 LEF1 NF2 WDR20 SLC25A6 ARAP3 SNX14 PABPC1 UBTF INHBA UBFD1 MPRIP MMP10 PGM3 IRF2BPL TSC1 SEC23A POLR2B BRPF3 SH3BP4 AFF3 HEXIM1 RAB11FIP3 ERBIN AHCTF1 RIPK1 NAP1L1 RNASEK PAICS DCUN1D4 BCL2L11 AKT2 TTLL4 KIF23 RABEP1 LUC7L ATXN2L RNF215 PPP1R12B MKNK2 GPR50 CSNK1E GP1BB NFE2L1 AGAP3 DACH1 PLEKHH3 USP48 RBBP8 LYAR AFDN FAM20C COL18A1 BAHCC1 TMEM230 PPP1R26 EIF4A3 LY6K ZDHHC16 ZNF668 MAP4K4 PHF6 PPARD RPS6KA4 SBK1 EIF4G1 GFI1 ZFP64 CDK5RAP2 EML4 JAG2 BTBD7 PSMD2 NSD3 ENTR1 ODF2 RPS7 DNAJC4 IGF2BP3 RFNG SPINT1 TCAF1 PLEC RNFT2 EEF1D PCDH10 UBALD1 SMARCA4 NFKBIL1 SDHA ITPK1 RPL28 DMPK MYH14 BRCA1 PPRC1 RAB43 AIF1L KLF11 PML NDRG4 GNL3 NKIRAS2 SLC38A12 FAM222B CHD1L DBN1 TRPS1 NONO NUPR1 RANBP10 ITGA9 FOXC1 MAP1A PES1 SH2B1 EPHB6 VARS2 KPNA5 SUPT7L EMX2 DPP3 POMZP3 PTMA SMARCA2 KIAA1191 MAPK7 ACADVL ATP6V1H ELAC2 LRRC37A3 DSP CD2BP2 CCDC136 PLAUR AKT1S1 ABTB1 TCP1 WWC2 SLITRK3 HOXA5 RPS2 EPB41 MIB2 IRX2 SENP3 SDC1 DSTYK HOXD10 LINGO1 RNF208 IRX4 FLNC EPS8L1 HDLBP NUP50 ZNF721 ANLN NDE1 PFKFB3 MCM3 ASXL1 EYA2 GCH1 PLXNB2 KCNQ5 PHF23 INTS11 GPHN NSMF CCDC88A TRMT2A MEX3D SUPT4H1 MED27 IER3 MAP2K7 TBC1D17 FNBP1 DDX3X AKAP8L DIP2A FBRS KPNB1 FLNB PRR12 CABIN1 MAN2A2 MRTFA RABGGTA SOX4 GNA12 RPS6KB1 PDGFA NRBP1 C7orf25 CDH24 MAP3K6 FIGNL1 RC3H2 PIK3R2 MEGF8 UBC SIN3A MDGA1 CEP170B MIER1 FN1 PNKP RIBC2 FAM50B SIRAL2 MMS19 TMEM101 GADD45B CS LRATD1 SYVN1 DDIT3 CRAMP1 SEC13 SLC26A11 PRAME EVI5 ARHGAP17 FBLIM1 SPTB FAM219A EPB41L2 TNPO1 KIF26A KANSL1 COPB1 HIPK1 ZNF205 SOCS1 TENM1 ZNF711 CCNL2 RPUSD1 ZMYM1 NUP98 RABL6 CHMP2A PSG9 RANBP3 PISD IRAK1 HECTD2 BICRA BRD8 SPHK2 CYBC1 ZNF644 SLC26A6 COL6A2 HSPA2 LARP7 GFRA1 CHD3 CD101 NRIP1 MSL1 FDXR PAXIP1 EIF5A SOX11 TRRAP PHLPP2 DOC2A TNIP1 UNCX DLG4 GAK GRIPAP1 NEO1 MAP7 MAP3K3 GOLGA4 PNPLA6 MID1IP1 DNM2 DEPP1 FBXO38 DCAF5 TBC1D9B NLGN2 FOXQ1 ARMC5 AKAP12 SAMD4B GAPDH CAMTA2 DDX42 COBL MCFD2 RECQL4 EZH2 EIF4A1 ARHGEF35 RAPGEF3 ADGRB3 NRM STXBP5 TBX2 TINF2 DCUN1D5 EIF4G2 ZNF112 ZNF43 CNTRL TCOF1 BRPF1 REV1 NCOA3 NELFE SYNE1 PANX2 MYL6
Column: mmc2.xlsx-mRNA_Tx_vs_PO_DE_DOWN-Unnamed_2

Genes (602): NHLRC2 ACSL1 H4C2 WDR35 NT5C NBPF11 SIPA1L2 TP73 ZIK1 SPTAN1 SOX3 RIF1 EIF3F ATP7B DST DIAPH1 EPHB4 GPR173 POMT1 R3HCC1L ZNF445 PMS1 LRPPRC MSH2 OPRD1 DBNDD2 MDN1 STAC SLC1A5 SLC7A1 VPS11 MYD88 SLC23A2 XRCC4 GIPC1 ESPL1 SAR1B POGZ MTARC2 PC HSP90AB1 ZNF302 DNAJC18 AGPAT1 RPL7L1 ATXN2L DNM1 SPAST CFL1 MORF4L2 STEAP3 CLK1 ATP9A SH3BP2 ZNF324 NUDT13 GNL3 BAIAP2 YTHDC2 FLNA TMCO4 NPEPPS NUMA1 RDH13 ZNF33A POFUT1 ZNF532 PDPN UBIAD1 GPR161 PLS1 TOP1MT HOOK2 MTAP ABCB8 ACOT7 PDP1 EIF4G1 PAICS BTN2A2 ARAP1 NELL2 LAMA1 GLT8D1 MYC ZNF337 PSME3 TMEM177 FOXJ3 TDRP SMAD5 SLC50A1 ZNF507 PPM1K PHTF1 PLEKHA1 RBMXL1 ZNF790 RACK1 AK4 PUM2 FZD3 TMA16 SDC1 C5AR1 STK36 CPSF7 UQCC1 SETD5 LCOR ENC1 VMA21 WWC2 RAPGEF1 CCDC66 RHBDF2 EMC1 CAPRIN1 MASTL MSRB3 RERE PAQR3 NAE1 CD44 REEP1 GPR180 RASGRF2 NCLN ECT2 COPB1 ZNF845 ERVMER34-1 NDE1 CD99L2 OMA1 C1QTNF1 N4BP2L2 PPP1R9A DENND10 IFT122 AQP11 SUMF2 LRP4 THOC2 KDSR ATE1 UBE2L3 MBTD1 PTER DOCK7 HM13 DHFR DFFA ACLY PPIP5K1 SPIRE1 GCLC VAPB TGOLN2 PDZD4 ZFP2 EPB41 CDC42BPA SCML1 SKA1 ZFYVE9 C20orf96 CAMKK2 SLC7A6 ORC1 MRPL15 MRPS27 ARHGAP4 FADS1 BCAP31 PSEN2 HTR7 TPCN2 SUGT1 OAS3 ARL8B TCF7L2 ENTPD6 RPL27A RNMT DOCK11 ODF2 DAPK1 GMPPA ADGRL2 HMOX2 IGSF8 ZNF652 TBC1D24 H3C1 DMAC1 LYAR KIF20A ABHD6 ATP11A PLXNA3 VAMP7 HSD17B7 BROX AR ZNF180 RTL10 RAD51AP1 EXOC3 TRNT1 HNRNPC NAP1L1 ASPH TTC1 SEPTIN2 MCM4 CHDH ST3GAL3 ZNF655 ZBTB7B CAMK2G PCSK7 ZNF783 ARG2 FAS HSBP1L1 FJX1 NDRG1 SERBP1 ADGRG6 RHOBTB3 ZNF667 SYPL1 ARHGEF26 SUCO SLC1A3 SLC16A10 BCLAF1 CDH2 PSPH PPHLN1 DTNA ZDHHC16 ELOVL7 RNF38 SPON1 REV3L ADAM15 MIDEAS CNOT9 H2AC20 ATP2C1 HNRNPH1 PROSER2 KLC3 C19orf53 GMPR2 ZC3H8 B4GALT4 ZNF768 RNF34 ZNF92 KIF5C PPP4R1 POLA1 TMEM201 RREB1 ATP2A2 HK2 MTURN RNF2 TWF1 FBXW8 TM9SF3 AMD1 ZNF664 SLC29A1 ARL13B PCID2 LARS1 CUL2 SLC39A14 NSMCE4A SF1 GCFC2 QSOX2 HPS5 ATL3 RBPJ DCTN1 SRPK1 ELOVL5 TXNRD1 EPHA2 CCNG1 PCDHGC3 SNX5 GPAA1 GPBP1 PDHA1 ENKD1 PPARGC1B MIS12 PAQR8 H3C13 PDE9A IFITM10 CTBP2 CALD1 RAB39A TCF3 BPTF CCT4 TKT C5orf24 GSTP1 REST SKP2 EML6 SLCO4A1 ARHGEF2 GMFB CCNH ZNF419 TWNK PUS7L USP53 DEDD LYPLA1 SMARCA4 SNX19 AP1B1 ZFX MCFD2 GRSF1 SLFN11 ZRANB2 ABCB9 ARSK MKX SLC27A2 TMTC3 STC2 EIF4G2 BEX3 CDH24 TMPO NEDD4L MERTK CELF1 DYNLT3 ROCK2 SPARC NEU3 SCMH1 SLC4A5 SCLY CAMK4 ORC4 ESRRB COMTD1 RBM39 TMEM132D BTBD3 IL17RB PCMTD1 UPF3A CYB5B SLC6A11 SLC16A1 ZC3H11A HNRNPUL1 OTUD5 OPA1 CDCA7L PIMREG ANKRD28 DALRD3 GPS1 CREB5 DCAF8 OCLN ILRUN EEF1A1 SEMA4G USP48 CDCA7 BRPF1 FLG SLC35F2 ARF1 ARHGEF12 LMNA CUX1 BRI3BP PRELID2 TTI1 ZMPSTE24 HLTF RBL1 RASEF BCORL1 PUS1 G3BP2 FAM219B TFAM GAPVD1 BCAR1 ALG8 CD81 DCUN1D4 HDAC4 BUB3 UROS GPT2 ATF3 NKTR EXOG TAF4B TXLNA NCOR2 POM121 KIRREL1 IARS1 LRRC8A MCM8 TMEM185A DUSP2 ACSL4 BCL2L11 ZMYND11 ALG13 GLB1L2 SEPTIN10 PDIK1L ZFYVE27 FAR1 YTHDF3 SLC30A5 OSBPL9 RMP64 MAP4 PCOLCE2 SLC4A7 ARL5B TBC1D1 FAM221A ZBTB21 ORMDL1 NRSN2 DPY19L3 MYCBP2 KIF1B PTPA WASF3 LRP8 KLHL8 PCDHGB5 LSM14A NUMB ATG9A SFXN2 GTF2H2C MTNAP1 BACE1 RELB CEP83 OPTN ECHDC1 LTO1 CCDC88A ITGA7 MEF2A SMC2 CLCN3 AK2 STAT1 SUPT5H KDM4B GNAI2 CTSC GPAM MRPS25 HELLS XRN1 MAL2 FIGNL1 YY1AP1 CHORDC1 SLC38A9 ERGIC2 ANKHD1 LRP5 TMEM120B SC5D TLK2 GNPDA1 PJA2 SAR1A ANKMY1 CLASRP RYR2 PRKAA2 CNOT12 LMAN1 SLC25A32 TPBG YTHDF2 THEM6 EXO1 SEC13 RAB6A QSER1 FBXO9 CNTRL COL25A1 MGMT NCR3LG1 PPP1R21 TPGS2 CKAP5 SFXN4 RTN3 TTLL4 IFT80 QTRT2 CTNND1 MAP3K6 RNF214 CCAR1 MRPL19 ARCN1 RASSF1 TAGLN2 TMEM41B SLC47A1 SSR3 ZNF227 CPNE1 ADAT2 TPD52L2 SIPA1 ATF7IP MAGI3 TCOF1 CGREF1 LCLAT1 ASNS ARAP3 SCAMP4 RBBP8 MRE11 MKI67 PTBP1 EIF1AD GRINA SUSD5 ATP1A3 DAG1 DDX3X ADD2 PAIP2B TGIF2 IRAK1 TXNIP SSR4 ACIN1 FOXN4 DHCR7 SWAP70 PLAT TRA2A B3GALNT1 FLNB HUWE1 TEX264 MAN2A2 OFD1 GAS2L3 HMGXB3 JAM3 PNPLA2 APC DROSHA GFI1 HYOU1 KLF15 OXCT1 CAST H1-2 CYP7B1 USP47 RAI14 FANCL SLC3A2 COCH SKA3 DENND2B SENP6 GNG4 CHID1 BCR
Column: mmc1.xlsx-mRNA_Tx_vs_PO_DE_UP-Unnamed_1
Caption: Table 1Differential Expression (DE) analysis data showing the up-regulated mRNAs in HEK293 Tet-on cells expressing Txnip compared to control cells. FPKMs: Fragments Per Kilobase of transcript sequence for Millions base-pairs sequenced. q-value: adjusted p-value

Genes (602): SLC30A5 IFITM10 KIRREL1 DDX3X ACLY ZNF652 DOCK11 PUS1 RNF2 PC TXLNA POM121 CNOT9 MASTL GAPVD1 QSOX2 SCML1 BCAR1 GRSF1 CALD1 GSTP1 SETD5 KIF1B CDCA7 ACSL1 RBM39 VAPB SPAST CCAR1 PPP4R1 RREB1 SPIRE1 PSPH SRPK1 BUB3 PPP1R9A PPM1K STAC RYR2 GLT8D1 ARF1 DHCR7 TMA16 IRAK1 ESRRB LRP5 MGMT ADGRG6 AP1B1 TRA2A RASSF1 DAG1 ATL3 ANKRD28 FLNB MERTK ERGIC2 KIF5C GPR180 CD99L2 TTC1 HUWE1 ZNF445 BROX RHOBTB3 SLCO4A1 MRPS27 AQP11 PPARGC1B PSME3 B4GALT4 SLC1A3 UBIAD1 SAR1A LSM14A LRPPRC SLC23A2 PDP1 ROCK2 CFL1 SERBP1 HMOX2 PDIK1L MEF2A HSBP1L1 TXNIP MRPL19 RBBP8 ATP2C1 TPGS2 ZNF783 ADAM15 CAPRIN1 TDRP ATP11A GPS1 TKT SLC4A7 CDH24 CCT4 BPTF POLA1 FAM219B IGSF8 ZFX ARHGEF2 SF1 LRP8 NUDT13 MIDEAS CHID1 ASPH FIGNL1 AK2 HNRNPUL1 CHDH EXO1 PCMTD1 C5AR1 MYC PNPLA2 ERVMER34-1 GMPPA NEDD4L HNRNPH1 C19orf53 HTR7 EML6 MRPL15 MCM8 ALG8 SMAD5 CLK1 MYCBP2 DAPK1 TCF7L2 SSR4 XRCC4 PTBP1 TTLL4 EIF1AD SMARCA4 MKX ZMYND11 DTNA RTL10 STC2 JAM3 THOC2 ZNF507 NSMCE4A PUM2 LMAN1 SCAMP4 PROSER2 ECT2 MAP3K6 TRNT1 ELOVL5 BTN2A2 ZNF667 EEF1A1 SIPA1 CTBP2 MYD88 ALG13 ZIK1 SKP2 TCOF1 ARL5B SFXN2 ADAT2 SPARC BCR GPT2 FLG TPBG CDC42BPA SPON1 CAST EPHA2 HYOU1 ARHGEF12 SUSD5 MRPS25 BRI3BP SUPT5H GIPC1 LAMA1 B3GALNT1 N4BP2L2 SLC29A1 SLC38A9 HLTF NKTR NUMB DALRD3 FZD3 DEDD HSD17B7 ZNF92 CUX1 DFFA MRE11 R3HCC1L EPHB4 CYP7B1 LMNA STK36 FAM221A IFT122 TMCO4 GCLC PAQR3 ZNF845 ZNF790 GTF2H2C EIF4G1 LARS1 CEP83 LRRC8A ENTPD6 TBC1D1 ZMPSTE24 DBNDD2 RPL27A BTBD3 KDM4B ACOT7 OCLN DENND2B IL17RB THEM6 RMP64 CCNH TMEM177 NT5C ARCN1 VMA21 SNX19 TM9SF3 DUSP2 TEX264 SCLY ABCB8 SDC1 USP48 MTNAP1 SLC47A1 TMEM120B MTURN RBPJ H3C13 MSRB3 CREB5 SFXN4 DCTN1 CDH2 PRKAA2 HDAC4 BACE1 SLC16A10 MAP4 FAS PDE9A YTHDF3 DST PCDHGC3 C5orf24 IFT80 MCFD2 ZNF324 CLASRP CAMKK2 KLF15 QSER1 NPEPPS ECHDC1 REEP1 G3BP2 SOX3 PLS1 FAR1 BEX3 NELL2 SLC4A5 MAL2 COPB1 OSBPL9 DENND10 GCFC2 SKA1 CCDC66 RNF38 GFI1 ZNF337 ILRUN DROSHA CKAP5 TMEM185A TBC1D24 DOCK7 ZNF768 USP47 ST3GAL3 OXCT1 CPNE1 RPL7L1 ZC3H11A PCSK7 SEC13 YY1AP1 ZFP2 HPS5 ATP2A2 DMAC1 KLHL8 GAS2L3 TFAM NHLRC2 ATG9A PCID2 ARAP3 LTO1 OTUD5 GMFB BCAP31 DPY19L3 ATP7B ATE1 NDRG1 TPCN2 ELOVL7 RERE WWC2 SLC7A1 ENKD1 NAP1L1 SLC1A5 WDR35 BCLAF1 ATXN2L SENP6 XRN1 CTSC DNM1 CCDC88A KLC3 SUMF2 QTRT2 MTARC2 PLAT OMA1 ATF7IP CLCN3 REV3L PAIP2B CCNG1 PPP1R21 ANKHD1 NRSN2 FANCL ASNS YTHDC2 ITGA7 VPS11 UBE2L3 RAB39A RAD51AP1 SYPL1 SC5D RNMT ACIN1 ORC1 SPTAN1 DYNLT3 ZNF532 SLC6A11 ABHD6 HELLS PCOLCE2 CNOT12 ORC4 BRPF1 ABCB9 SCMH1 GNG4 PDPN FOXJ3 ZDHHC16 GNPDA1 BCORL1 ZNF302 ARG2 SSR3 HOOK2 ENC1 LYPLA1 MAN2A2 FBXO9 EIF3F TLK2 SLC50A1 UQCC1 CTNND1 TXNRD1 ZFYVE27 TPD52L2 PJA2 EPB41 NEU3 C1QTNF1 LCOR CYB5B NBPF11 COMTD1 UPF3A SEMA4G DCAF8 POMT1 LYAR SLC25A32 MAGI3 VAMP7 ZNF227 PCDHGB5 TP73 FOXN4 GPR173 MIS12 HSP90AB1 NCLN PTER SKA3 TGOLN2 PUS7L OPTN C20orf96 BCL2L11 OAS3 SLFN11 APC FJX1 ATF3 GPBP1 PLEKHA1 GPAM ZNF180 SLC27A2 KIF20A CAMK2G ZRANB2 ZC3H8 OPRD1 HK2 OPA1 ZBTB7B SLC7A6 ARHGEF26 EIF4G2 RBL1 PHTF1 DCUN1D4 PAICS TTI1 ZNF419 ARHGAP4 ZNF33A GNAI2 AK4 ARAP1 ZBTB21 PDHA1 ZNF664 PRELID2 RAB6A AGPAT1 SLC16A1 TOP1MT ZFYVE9 TCF3 PAQR8 TMEM41B ADD2 PTPA TMEM132D MBTD1 GPR161 H4C2 SLC3A2 MCM4 RASEF CNTRL PDZD4 HNRNPC DIAPH1 AR GNL3 EXOC3 SUGT1 LRP4 GLB1L2 ACSL4 TGIF2 ATP1A3 HMGXB3 SH3BP2 NCR3LG1 OFD1 H2AC20 PIMREG ZNF655 SLC39A14 SMC2 RDH13 COCH TMTC3 SAR1B GMPR2 RIF1 CELF1 CD81 NCOR2 TMPO USP53 PSEN2 GPAA1 RAPGEF1 ATP9A EMC1 CPSF7 MKI67 DNAJC18 H2AC19 RACK1 CD44 ARL13B STAT1 MSH2 SEPTIN10 FADS1 UROS ARL8B ADGRL2 SIPA1L2 MTAP GRINA REST PPIP5K1 WASF3 ORMDL1 TMEM201 TWF1 HM13 NAE1 FBXW8 MORF4L2 ESPL1 SLC35F2 ODF2 RNF214 H3C1 NDE1 BAIAP2 FLNA CUL2 H2AC18 ANKMY1 IARS1 RELB COL25A1 RASGRF2 PLXNA3 RHBDF2 SWAP70 LCLAT1 RTN3 YTHDF2 AMD1 CHORDC1 PPHLN1 MDN1 STEAP3 ARSK SUCO DHFR CAMK4 RBMXL1 POGZ CDCA7L NUMA1 EXOG TAF4B PMS1 SNX5 RAI14 CGREF1 KDSR POFUT1 RNF34 TAGLN2 H1-2
Column: mmc1.xlsx-mRNA_Tx_vs_PO_DE_UP-Unnamed_2

Paper: PMC6926129
